Paper: PMC4009255
Source: Rummagene, which extracts columns of genes from supplementary tables. Genes are given as human symbols even where the study used another organism, and not in the table's order.

Column: BMRI2014-253128.nxml--Gene_symbol
Caption: identify both the set of biomarkers associated with a large number of diseases (see **Table 4**)  The top 10 genes sorted by the number of associated diseases. The complete list of genes is available at http://ibi.imim.es/biomarkers/IL6TNFCD4ICAM1TP53CRPCD8ACD34VEGFAACE
Genes (10): ACE, CD34, CD4, CD8A, CRP, ICAM1, IL6, TNF, TP53, VEGFA
